Gene lists read by software from the paper's tables and supplementary files (Rummagene). Names were converted to human gene symbols, whatever the organism studied; row order is not kept.

Genes (10): PPARG ARL14EP DLG2 PCK1 NNT ADCY5 FTO WT1 NEIL2 CMIP
Column: fgene-13-905716.nxml--Nearest_gene
Caption: r2 > 0.1 , we identified 11 loci associated with PCOS conditioned on T2D (**Table 1**)  Genetic susceptibility loci associated with PCOS identified by the conditional FDR and conjunctional FDR methodsSLC38A11PPARGSEC22ANNTCTSBARL14EPWT1DLG2FTOCMIPPCK1

Genes (11): ARL14EP FTO CMIP SEC22A PCK1 WT1 PPARG DLG2 NNT CTSB SLC38A11
Column: fgene-13-905716.nxml--Mapped_gene

Genes (17): FTO PCK1 SEC22A FGF10 PPARG PDIA5 NNT PAIP1 SLC38A11 WT1 NEIL2 ARL14EP CMIP ADCY5 GAN FSHB DLG2
Column: DataSheet1.xlsx-Supplementary_Table_2-Unnamed_7
Caption: Click here for additional data file

Genes (20): PCK1 BLK FAM86B1 CSTA FTO TIMP4 ARL14EP FAM167A PPARG PRRG4 NEIL2 SEC22A FDFT1 CTSB ADCY5 TSEN2 PDIA5 SLC38A11 SCN2A HMGCS1
Column: DataSheet1.xlsx-Supplementary_Table_3-Supplementary_Table_3_Expression_quantitative_trait_locus_eQTL_functionality_of_the_11_lead_SNPs; DataSheet1.xlsx-Supplementary_Table_3-Unnamed_1
Caption: Click here for additional data file

Genes (24): PDIA5 HMGCS1 CTSB WT1 ARL14EP BLK PRRG4 SEC22A FDFT1 PPARG FAM86B1 ADCY5 PCK1 NNT CMIP TIMP4 FTO SCN2A NEIL2 SLC38A11 TSEN2 DLG2 FAM167A CSTA
Column: DataSheet1.xlsx-Supplementary_Table_4-Supplementary_Table_4_QTL_colocalization_at_pleiotropic_loci_11_loci_PP3_0_80_or_PP4_0_80; DataSheet1.xlsx-Supplementary_Table_4-Unnamed_1
Caption: Click here for additional data file

Genes (10): WT1 NEIL2 NNT PCK1 FTO TIMP4 ADCY5 CTSB DLG2 CMIP
Column: DataSheet1.xlsx-Supplementary_Table_5-Unnamed_1
Caption: Click here for additional data file

Paper: PMC9464923
